Paper: PMC8338963
Gene lists read by software from the paper's tables and supplementary files (Rummagene). Names were converted to human gene symbols, whatever the organism studied; row order is not kept.

Column: 41598_2021_Article_95196.nxml--Fam
Caption: and the corresponding encoded proteins of the channels studied herein are shown in Table **1**  Ion channel encoding genes and the corresponding cationic channel proteinsTWIKTRPM1TRPM8TRPV1TRPML1TRPML2TRPML3TPCN1CNGA1CNGA4CNGB1HCN1HCN2HCN3HCN4
Genes (36): KCNQ3, KCNA4, KCNH4, KCNJ12, KCNJ14, KCNJ5, KCNJ4, KCNA10, KCNG2, KCNH6, KCNA6, KCNH5, KCNJ15, KCNA7, KCNG4, KCNQ4, KCNQ2, KCND2, KCNQ5, KCNV2, KCNB2, KCNJ6, KCNH7, KCND3, KCNS3, KCNA3, KCNC2, KCNC3, KCNA5, KCNC4, KCNJ11, KCNA2, KCNH3, KCNJ9, KCNS2, KCNG3

Column: 41598_2021_Article_95196.nxml--Subfam
Genes (17): KCNJ10, KCNJ3, KCNF1, KCNH1, KCNV1, KCNH8, KCNH2, KCNJ13, KCNB1, KCNS1, KCNJ8, KCNQ1, KCNG1, KCNC1, KCNJ2, KCND1, KCNJ16

Column: 41598_2021_Article_95196.nxml--Gene
Genes (24): CACNA1I, CACNA1G, SCN11A, KCNN4, KCNK15, SCN5A, KCNK3, KCNK6, ORAI2, SCN9A, KCNK2, KCNK4, KCNK17, KCNN3, KCNK7, KCNK9, KCNK5, CACNA1C, SCN8A, KCNK16, KCNK12, KCNA1, CACNA1D, KCNJ1

Column: 41598_2021_Article_95196.nxml--Channel
Genes (29): KCNK15, KCNK17, KCNK10, KCNK4, KCNK13, KCNN1, SCN4A, KCNN3, KCNK16, KCNN2, KCNK18, KCNN4, CACNA1A, CACNA1F, KCNK12, ORAI2, SCN10A, CACNA1B, KCNK5, CACNA1E, KCNK9, KCNK3, ORAI3, CACNA1H, SCN7A, KCNT1, KCNK6, KCNK2, KCNT2

Column: 41598_2021_Article_95196.nxml--Fam_1
Genes (26): TRPM2, TRPC3, TRPM6, KCNK13, PKD2L1, ORAI1, CNGB3, TRPV5, KCNMA1, CNGA3, SCN2A, TRPC4, SCN3A, SCN1A, TRPM5, TRPC7, TRPV4, KCNK18, ORAI3, KCNN2, TRPC5, KCNK10, TRPC6, TRPM4, KCNN1, CACNA1S

Column: 41598_2021_Article_95196.nxml--Subfam_1
Genes (27): CNGB3, KRT76, TRPV2, TPCN2, TRPC6, TRPC5, TRPM5, TRPV6, TRPM6, TRPM4, TRPC7, TRPM7, CNGA3, TRPC3, CNGA2, TRPV5, TRPC4, PKD2, PKD2L2, TRPC1, TRPV4, KCNMA1, TRPV3, NALCN, ORAI1, TRPM3, TRPM2

Column: 41598_2021_Article_95196.nxml--Gene_1
Genes (22): PKD1, TRPC1, TRPM7, HCN4, KCNK1, TPCN2, TRPV3, MCOLN2, HCN1, TRPV6, TRPM3, TRPM8, PKD2L1, MCOLN3, CNGA1, TRPM1, TPCN1, TRPV2, HCN3, MCOLN1, CNGA2, HCN2

Column: 41598_2021_Article_95196.nxml--Channel_1
Genes (14): HCN4, CNGB1, TRPM8, TPCN1, TRPV1, TRPM1, HCN3, HCN2, MCOLN1, CNGA1, HCN1, MCOLN3, MCOLN2, CNGA4
